Source: Rummagene, which extracts columns of genes from supplementary tables. Genes are given as human symbols even where the study used another organism, and not in the table's order.

Genes (391): CDH20 SAMD9 COL14A1 MALRD1 SORCS3 CACNA1C C10orf71 ROBO4 TNXB GABRA5 TENM1 WDR72 ADGRV1 ANKRD30A TKTL2 EML5 TFAP2D ABCA9 XIRP2 NAV2 ROS1 LTBP1 MGAM LYST HYDIN ADAMTS16 NBPF10 STAB2 SCN4A TNN VPS13B DOCK11 SPEG LAMA3 PTPN13 TRRAP DNAH7 LAMA5 ZNF534 ADGB TRPM2 NLRP12 HFM1 COL11A1 CCDC141 ANKRD55 KMT2C MUC12 KDR CARD11 OR5T2 UTRN PCLO ABCA12 SI SPAG17 PKD1L1 NDST4 RYR2 ADCY8 FAT4 ALMS1 PCDH11X ARAP2 ZNF208 DSEL EPB41L3 WRN ANKRD11 SPHKAP RESF1 CSMD1 PRDM9 USP34 TRHDE DCHS1 CYP11B1 SPATA31D4 PTEN FREM3 KIAA1210 RB1 TAF1L FCGBP GRM5 RP1L1 CNTN5 GLI3 PCDH15 GRIP1 DSCAM CACNA1E FSCB PDE4DIP BCLAF1 USP32 ITGAD KIF21A CMYA5 WNK3 UNC79 MDGA2 SYTL2 UBQLN3 DOCK2 AKAP13 ERICH3 APOB DNAH6 TCHH OR14K1 ABCB5 NAV3 CACHD1 BRINP2 BICRAL COL17A1 ZFPM2 ZEB2 MUC16 ZNF831 GALNT17 ZNF479 NPAP1 MYO7A OR8H3 DNAH3 DNAH17 GRM1 POTEG LRRC7 DMD RIMS2 EP400 WDR17 CRACD ATP10D TYR TNR LRP1B FBN2 COL6A3 NID2 KALRN MROH2B PKD1L2 FLNC SLIT3 ANK2 MTUS2 DNAH11 TRPA1 VWF COL5A2 ADGRG4 CEP350 MUC4 PTPRU BRINP3 NEB DPP10 COL6A6 GRIN2A MYH2 PCNX1 SDK1 SELP FAT3 GRIN2B SCN7A AHNAK2 CD163 OR52R1 ZNF462 ABCA13 PXDNL ADGRL3 TTN DAPK1 AHNAK PKHD1L1 FBN1 ZNF142 COL24A1 ZFHX4 CPLANE1 ZIC1 COL11A2 CDH19 VWA3B ATP1A2 IGF2R ACSM5 EP300 UBR4 NLRP4 MAGEC1 BLTP1 CTNNA2 ACAN ABCC11 SYNE1 ADAM2 FAM135B PKHD1 MACF1 HMCN1 RELN SZT2 DCHS2 ZIM2 HCN1 ZSCAN20 MDN1 DOCK4 MUC19 ZNF99 LAMC3 OR8K1 NOTCH1 DNAH5 NLRP3 LAMA2 UNC80 LCT DPP6 COL22A1 CPED1 ZNF536 OBSCN TG XDH RYR1 MYO7B ADGRB3 LAMA1 ADAMTS20 MUC5B RGPD3 PPP1R9A CNTNAP5 COL19A1 CFAP61 SIGLEC10 COL5A3 MYH1 SLC5A10 LINGO2 NLRP5 C6 FLG2 ZNF804B FAT1 PLXNA4 CENPF BRWD3 ZEB1 PCDHB7 ANKS1B TEP1 SMARCA4 KIF2B MUC17 MYH13 POTEC CSMD2 PIK3CG OR11H12 MSH4 BSN NIPBL PLCH1 CREBBP FLG SHROOM3 ANKRD30B CDH7 REG3G MCF2 MYCBP2 UNC13C OR6Y1 DNAH10 SIGLEC8 DNAH14 SPTA1 TENM2 TPO CDH18 KIAA1549 OTOG ZNF521 MYH11 FSTL5 MYO18B MYH4 MYH15 CUBN VCAN LPA ADAMTS12 USH2A ASPM NALCN OTOF FREM1 POTEE CSMD3 TPTE RYR3 SRCAP DYSF HRNR POLQ SLCO1B1 LRRIQ1 LRP2 PDGFRA FMN2 SVEP1 LRRK2 ERBB4 SCN1A ZNF729 CNTRL HERC2 NWD2 HECTD4 PRUNE2 BOD1L1 PHKB MYO9A DSCAML1 WDR87 POM121L12 SAMD9L EYA4 MADD THSD7A DST COL12A1 SYNE2 COL3A1 TP53 UTP20 HEATR1 CLSTN2 PAPPA2 LRFN5 PTPRD HSPG2 PAPPA OR10J1 ALPK2 SLC8A3 DNAH8 FRAS1 CPS1 MUC2 CDH8 DNAH2 KCNU1 EYS SPTB TMEM132D CNTNAP4 ICE1 CDH10 THSD7B ADAMTSL1 SETD2 NCAM2 IGSF3 MYPN ABCA8 POTEH MYH7 ABCB1 PTPRB DOCK7 DNAH9 DCC ACSM2B CACNA1H CRB1 MORC1 SACS BRIP1 HECW1 MKI67 ABCC12
Column: dddt-13-2021.nxml--Test_result_variable_s
Caption: performed an ROC analysis of to predict etoposide resistance using all mutated genes (see **Table S2**)  ROC curve of all genes (mutation frequency >10%)Lower boundCSMD3USP34MYO18BABCA13DNAH2LAMA5SCN4AARAP2CNTRLENSG00000250423RYR1EYSHSPG2NLRP5UNC13CDDX12XIRP2EPB41L3COL3A1NIPBLNLRP3POLQGRM5PKD1L1REG3GAHNAKPCLOAC027369_8BRIP1COL6A3ERBB4FAM135BFBN1FREM1HFM1KDRMYH1NDST4PPP1R9ASMARCA4THSD7BUBQLN3NAV3ADAMTS16AKAP13ALPK2COL14A1DPP10EML5KIAA1109LYSTMYH13MYH7PDGFRAZEB1LRRK2ACANADAMTSL1ADCY8ALMS1ANKS1BCNTNAP4FRAS1LAMA1MORC1MUC16MUC5BPTPRBSIGLEC10STAB2SYNE1UBR4DNAH8RELNTP53WDR72ZNF831ADAMTS12ADGBFBN2GPR112ITGADKALRNKIF2BPKHD1L1TGWDR87ANKRD11CNTN5COL12A1COL17A1CPS1DAPK1DNAH6FCGBPGLI3GRIN2BHECW1HYDINIGSF3KIAA1409LINGO2LRRIQ1MADDMCF2PLXNA4RYR2SORCS3UNC80WDR17CUBNDSCAML1ENSG00000121031ENSG00000188219FAT3LAMA2SYNE2TAF1LTNNZNF99ACSM2BASPMATP10DBCLAF1C12orf35C6CACNA1HCDH19COL19A1COL24A1CREBBPDCHS2DNAH17DOCK7EP400IGF2RLTBP1MUC17MYH11NOTCH1OTOFPIK3CGPOM121L12POTECPOTEGPTENROBO4SCN1ASLC5A10SLIT3SRCAPTRHDETTNVWA3BWBSCR17WNK3ZNF208ZNF804BZSCAN20DOCK11PKHD1SPTA1ZFHX4ZNF536ABCA12ABCB1AC007731.1ANKRD30BC20orf26C7orf58CACNA1CDMDDPP6FLG2GRM1HMCN1MAGEC1MDN1MGAMMKI67MUC12MUC2NID2OR8K1PAPPAPTPN13SAMD9SISPHKAPTPOUSP32VCANWRNZEB2ZNF479DNAH11DNAH14GABRA5VPS13BABCC11CCDC141CDH10CDH8CEP350COL11A2CRB1DOCK2LAMA3POTEHPXDNLSAMD9LSPAG17TPTECACNA1EFAM5BFAT4HRNRMDGA2MYCBP2NBPF10OR10J1TNXBTRPA1ZIC1ABCA9DNAH3FAM75D4FMN2KIAA0947MTUS2MYH4NEBOR14K1SLC8A3TEP1THSD7AUSH2AC15orf2CDH20COL11A1COL5A2DNAH9FSTL5GRIP1KIF21AMYO7AMYPNNALCNPHKBPRUNE2SCN7ASPEGTFAP2DZFPM2ZNF142AHNAK2DNAH7HCN1PCDH15ZNF729BSNCENPFCLSTN2FLNCHEATR1KIAA1239LCTLPHN3MLL2ODZ2OR5T2OR6Y1PCDH11XPCDHB7PKD1L2PLCH1PTPRDRGPD3SELPSYTL2TKTL2TYRUTP20VWFAPOBCNTNAP5EP300HEATR7B2ROS1ZIM2ABCA8ABCC12ACSM5ADAM2ANKRD55ATP1A2C10orf112C12orf51CMYA5CSMD1CYP11B1DCHS1DSELDYSFFAT1HERC2KCNU1LRP1BMSH4MYH15MYH2MYO9ANLRP4OBSCNPRDM9PTPRUSZT2TNRTRPM2UTRNZNF462ZNF534ANK2COL22A1DSTGRIN2ARYR3SLCO1B1ABCB5BAI3C5orf42CD163DCCMYO7BNLRP12ODZ1ODZ3OR8H3PDE4DIPRIMS2SACSSVEP1TCHHZNF521C1orf173DOCK4GPR98KIAA1549MACF1CDH18CTNNA2DNAH5FAM5CTRRAPBRWD3CACHD1CDH7DSCAMLRP2MUC19OR11H12OR52R1SIGLEC8TMEM132DMUC4AIM1CARD11COL5A3CSMD2EYA4FREM3KIAA0240KIAA1211LAMC3LPALRFN5NAV2NCAM2SDK1SETD2SHROOM3SPTBANKRD30AOTOGPAPPA2C10orf71COL6A6FLGFSCBPCNXXDHBOD1LLRRC7RP1L1ADAMTS20MLL3DNAH10RB1

Paper: PMC6594009
